Paper: PMC1508148
Gene lists read by software from the paper's tables and supplementary files (Rummagene). Names were converted to human gene symbols, whatever the organism studied; row order is not kept.

Column: 1465-9921-7-60.nxml--Gene
Caption: in the parental dataset while adjusting for age, sex, and month of examination (table **3**)  Case-control approach: Multivariate regression results of 31 from 96 tested SNPs in 408 parents of the German Asthma Family Study adjusted for age, sex and month of examination. Shown are only SNPs with at least one p < 0.05 for heterocygotes and homocygote carriers of the minor allele. The underlined 11 SNPs also appear in table 2IL10SPP1IL12BRXRACYP2R1VDRCYP27B1IL4RCARD15IL12RB1CYP24A1
Genes (11): CYP2R1, IL12RB1, CYP24A1, IL12B, IL10, VDR, CYP27B1, SPP1, RXRA, NOD2, IL4R
